Source: Rummagene, which extracts columns of genes from supplementary tables. Genes are given as human symbols even where the study used another organism, and not in the table's order.

Genes (8): SLC6A3, SLC1A3, GRIN2A, TH, BDNF, GRIN1, GRIN2B, SLC1A2
Column: cells-12-01525.pdf-1-Antibody

Genes (9): BDNF, GAPDH, GRIN1, SLC1A3, SLC1A2, TH, GRIN2A, GRIN2B, SLC6A3
Column: cells-12-01525.nxml--Antibody
Caption: temperature for 1 h, followed by incubation with primary antibodies overnight at 4 °C (**Table 1**)  List of used primary and secondary antibodiesDATTHGluN1GluN2AGluN2BBDNFEAAT1EAAT2GluR1SynaptophysinPSD-95GAPDHGoat anti-rabbit IgG, HRP-conjugatedGoat anti-mouse IgG, HRP-conjugatedRabbit anti-goat IgG, HRP-conjugated

Paper: PMC10252812
